Paper: PMC6683990
Gene lists read by software from the paper's tables and supplementary files (Rummagene). Names were converted to human gene symbols, whatever the organism studied; row order is not kept.

Column: JEM_20190490_TableS1.xlsx-Table_S1A-500_most_differently_expressed_genes
Caption: Table S1 (Excel file)
Genes (496): TGFBR3, IL36A, B3GNT7, LCN2, HIKESHI, TNFRSF10A, STARD9, RPA2, LST1, ZC2HC1A, LGALS1, DENND2D, NELL2, ZBTB21, IRAK3, CST3, AFF3, MBOAT2, IGFLR1, IGF2BP3, HAVCR2, IL10RA, EFHC2, CRLF2, THEMIS, ATF3, SAP130, SLC16A1, IL3RA, TSPAN5, ZNF718, RASA3, NHSL2, TARP, MANEA, HTR1F, ZNRD2, CYP4F22, SNED1, SYTL3, SH3D19, SPRR2A, MTHFS, GZMK, LINGO4, BTG3, TNFRSF9, FYB1, CFL2, SPRED2, NEGR1, DNAJC28, TRAT1, S1PR1, MYC, GOLGA8O, ZNF470, FCRL3, ZNRF1, CASZ1, RORC, TXK, KCNQ5, RUNX1, EFCAB11, CCR6, LEF1, TMA16, PLPP1, RINT1, MOSPD2, FAT4, PTGDR, UNC93B1, PPP2CA, C3, NR4A3, MYBL1, DEFA3, PRR5L, CAPN2, LINS1, NEDD4L, TLE4, CCR4, BATF, C12orf75, RPS6KA2, SCYL3, SCML1, FOSL2, C2CD2, HLA-DRB1, AARS1, INPP5B, ATPSCKMT, MYB, LPAR6, CHKA, CXCR5, DLL1, SLC25A40, PAM, NR1D2, TLR1, RGS2, GBP4, NEK10, LDLRAD4, RBPMS, CISD1, MAL2, GRIP1, PLXNA4, NCAPG2, NUP43, IL2RB, CEP295NL, EGR1, CDKN1A, TTLL7, ARHGEF12, UBASH3A, CNN3, CHI3L2, JAG1, JOSD1, MAS1, SMC2, CD200R1, EGR3, MSANTD4, PLCH1, GNLY, ZBED2, PTCH1, ROBO1, DST, PCDH9, SPRR3, PRDM1, DTX1, WDR48, TNFSF13B, HLA-DPB1, RPS4Y1, KLRC3, GTF2H2C_2, IL6R, PECAM1, ATG9A, VWA5A, FAM107B, YES1, ZEB2, PLSCR1, YAE1, ATP8B4, GPR15, DEFA1, TSPAN18, DCP1B, MYO7A, RANBP17, SH2D3C, HIBCH, ARFIP1, LITAF, CAMK4, TAMALIN, FCER1G, TSSK3, CTSH, DEFA1B, VSIG1, SLCO2A1, IL12RB2, CPNE7, GNAI1, GPR18, CR1, PTP4A1, GRAP2, PI3, RASA1, MARCHF3, CCR7, HPF1, HLA-DPA1, EPHX2, ACKR3, SDK2, GIMAP4, MYRF, RAB27B, S100A11, SIRPG, PDE9A, NUDCD1, BCL2A1, B3GALT5, FCER1A, MLC1, LYZ, KLRC1, RGS1, ADGB, DNMBP, TNFRSF4, SPRY1, SERP2, LTA4H, CLIC4, KIF5C, ATAD2, KRT1, PDZK1, ZBTB10, GIMAP6, LXN, MRPS18C, AK5, DOCK5, DYNLT1, LOXL1, MMP12, ENTPD1, GSN, PKP2, KLRG1, ZNF382, ZNF81, ENG, DPY19L4, PDZD2, ETF1, NT5DC2, IFI44L, PELI2, JAML, ALOX5AP, NCR1, CR1L, RESF1, IL9R, ERV3-1, SERPINI1, NEO1, RASGEF1B, KCNK17, SH2D1B, USP9Y, CLC, SNX9, PPP1R9A, TOX2, MTSS1, TLR6, RAB31, RBPJ, RHOBTB2, AHNAK, CETN3, HOMEZ, SLAMF1, RRM2B, SDHAF3, ZDHHC11, TCAIM, FOXO1, TANC1, GRAMD2B, FSTL4, IKZF2, GTF2H2, HPN, IRS2, FIG4, NCR2, IL22, FZD6, USF3, DMAC1, HPGDS, GALM, BMP2, CD300LF, A2M, TMEM60, GOT1, TNFSF11, TPSB2, RNF14, CCM2, HLA-DRA, KLF3, DUSP6, ADAM28, GBP1, DYNLL1, DUSP5, RAB10, PTPN12, TCEA3, PCTP, ZNF75D, MYCBP, EIF1AY, UNC5C, PLCG2, SORCS1, GIMAP1-GIMAP5, COPB2, GBP5, NT5E, CAMK2N1, AGPAT5, SYNE2, SRGAP3, RPS6KB1, TGM2, ZNF331, NR4A2, TLE1, SGTB, BANK1, PTGER2, DDX3Y, IPCEF1, RHOC, DDX21, SPINK2, PRKCH, FGR, SLC35B3, HPGD, CD38, C14orf119, NFE2L3, TNFSF4, H4C1, ARV1, KLRF2, LONRF3, SPRR2D, RGS9, LZTFL1, PNP, GPR55, GRAMD1B, MRPL51, PRAM1, COA3, MAN1C1, GDPD5, TLE3, UTS2, LYN, GOLGA8R, UBASH3B, RGCC, UGGT2, BET1, SERINC5, PTPN6, TEC, SCN1B, BTBD9, RUVBL1, TOB1, PRR5, IL26, PDZD8, ATP10D, TMEM273, S100A8, ANK3, TRABD2A, HLA-DMA, AIF1, IGFBP7, BST2, CADM1, FMN1, PAK1, TNFSF10, XCL1, TYROBP, MATN2, ENPP1, XCL2, TASL, CRTAM, ELP2, LIF, OSTF1, USP18, VPS45, P2RY14, PCED1B, PLXND1, FSCN1, TNFRSF11A, MUC2, LMBR1, PTPRD, POU1F1, PZP, CAT, SLAMF6, MKKS, COMMD3-BMI1, FES, BSDC1, KLRC4-KLRK1, CXCL16, CD2, ITM2C, CCL20, KLF5, IL23R, LDB2, ERLIN1, GIN1, TRIP11, ADGRD1, KLRC2, ARSJ, ELAPOR1, NCF4, DCHS1, CD3E, PDE4D, GAP43, PRIMPOL, SKI, ELOVL6, CPA3, CMC1, IL1R1, PDE7B, TBC1D31, ICOS, IQCN, PDE3B, GLT8D1, SLCO3A1, FUT8, RAD54B, GIMAP7, LAIR1, GRK5, CXCR6, OR2Z1, PER1, GOLPH3L, SERPINB9, FLNB, OBI1, PDZD4, OSER1, LONRF1, KIT, DUSP8, SYNRG, RAP1GAP2, NEDD4, LRRC8D, ZFYVE9, ST20-MTHFS, MGST2, RORA, CREB5, NRP1, NPDC1, UEVLD, POC5, RGS10, MPZL1, TTN, STAP1, OAS2, UTY, IGFBP4, DPF3, EPHA4, HLA-DMB, LPAR1, RGS16, PLIN2, GADD45A, ZNF146, ZNF322, HLF, GIMAP2, QNG1

Column: JEM_20190490_TableS1.xlsx-Table_S1B-eset_filter_featureData_data_SYMBOL
Caption: Table S1 (Excel file)
Genes (107): NTRK1, NUDT13, IL10RA, NPDC1, ASPH, RASGRP1, ATXN7L1, IL17RB, RHBDD2, EDARADD, PHYH, STAT4, MYC, PTCH1, SNED1, DCHS1, P2RY10, ZDHHC11, KIF20B, SETD7, SYNGAP1, GAB2, GRK5, LGALS12, CRLF2, CFAP36, NEK3, PHTF2, NSG1, BACE2, DSTN, MBOAT2, MIOS, GRAP2, UTS2, PDZD4, POU1F1, ERCC6, TRABD2A, PRR5L, BMP2, TGFBR3, EEIG1, FHOD3, PDLIM5, HTR1F, NHSL2, PDCD4, NCKAP1, NRIP3, LTBP4, PLXND1, SEMA5A, NSMF, PTGDR2, SEC11C, B3GNT5, MCF2L2, SLC16A1, MSRB3, IL9R, SOCS2, PCBP4, GGA2, PTGER2, KIF5C, STOX2, PLCG1, DGKH, FSTL4, AK5, MID2, SYNJ2, HLF, LOXL1, CFAP97, GAP43, SNX25, FSCN1, NIBAN1, PER3, CSGALNACT1, FERMT2, TTC9, PERP, GCNT4, MTSS1, DIP2C, SYNE2, GRIP1, MYRF, SGCB, MYBL1, FRY, TMEM273, PZP, HPGD, PKP2, CAMK2N1, ZNF365, STX2, THUMPD3, RORA, PLEKHA1, PKIB, MAL2, HPGDS

Column: JEM_20190490_TableS1.xlsx-Table_S1C-eset_filter_featureData_data_SYMBOL
Caption: Table S1 (Excel file)
Genes (22): CCL5, FCRL3, LGALS12, IL17RB, GAP43, CR1L, XCL2, GRIP1, AK5, FHOD3, PRR5L, ANK1, PKIB, HPGDS, NT5DC2, LST1, FSTL4, SLAMF1, CHDH, PKP2, CRLF2, MSRB3

Column: JEM_20190490_TableS1.xlsx-Table_S1D-eset_filter_featureData_data_SYMBOL
Caption: Table S1 (Excel file)
Genes (138): RAB32, UGCG, MAP3K8, MAML2, TANC1, RHOC, PLCG2, IL1R1, CD74, GRAMD1B, HLA-DPA1, RHOBTB2, DNMBP, ABHD15, RNF122, NEDD4, DST, CIITA, STARD9, CERS6, AHDC1, ATP8B4, EXT1, RPS6KA2, B3GNT7, RAI1, PPP1R9A, XCL2, LRRC43, CD79A, PRKCH, HDAC9, DPF3, TRIM8, GSTM2, AFF3, AGPAT5, PDE4A, TCIRG1, ID2, SPRY1, HLA-DRA, CD7, GAB1, PIK3CD, ITM2C, FCER1G, UBE2F, MBOAT1, PTK2B, VAV3, HLA-DMB, TCF4, PITPNM2, PDE6G, RUNX2, ATP10A, CABLES1, TRAM2, NCALD, TLE3, CLSTN3, WBP1L, TOX, SPECC1, LYN, KCNQ5, CEP295NL, TP53I13, IRAK3, CXXC5, KLRC3, STAP1, HLA-DMA, IGFBP7, TNFRSF18, ARAP1, SPTLC2, MEF2A, CHKA, APOBEC3D, ELOVL6, PAK1, KIT, ZNF608, HPN, ADGRA2, PRAM1, TESC, CMC1, CD33, TASL, GOLIM4, LTA4H, SPINK2, IL18, TYROBP, CASP3, TTN, IRAK2, MYB, PECAM1, DLL1, CROT, ILDR2, PGGHG, GRK3, MOB3A, TOX2, TMT1A, TARP, FGD6, FURIN, LST1, TNFRSF4, LGALS9, SYK, DENND5A, ST3GAL5, C2CD2, NUCB2, MPG, CD244, FUCA2, P2RY14, SRGAP3, ZBTB7B, UST, TNFSF11, MEF2C, IGFBP4, SCN1B, AGAP3, ITGA5, ARHGAP32, FES, FGR, DOCK5

Column: JEM_20190490_TableS1.xlsx-Table_S1E-Venn_Red
Caption: Table S1 (Excel file)
Genes (506): TGIF2, OTULIN, BCL3, MTMR14, CASTOR2, ZNRD2, SMARCD1, RBBP8, AKAP17A, KDM2A, ARF1, CIRSR, UBE2E1, ERO1B, LRRC59, PPM1A, NR2C1, LONRF1, RBM38, TRIB1, PRDX6, FCER1A, RCOR1, PHF1, NGDN, ELP2, PLXNA4, SUPV3L1, ZBTB10, KLF10, RCVRN, DDX24, MEX3C, RAB1A, WDR48, RLIM, TOPBP1, USF1, FAM168B, CRTC2, XAB2, ASB14, CR1, POLR1F, TIMM17A, MT2A, AMFR, TSSK3, YTHDF3, KLF5, YES1, RNF168, BNIP3L, PELI2, TXNDC11, UBE2J1, ARRDC2, NR1D1, PPHLN1, CDC42SE2, CTNNB1, ARHGDIA, USP42, INPP5D, BCAS2, AFF4, MAP1LC3B, HDAC2, ZNF800, MRPL55, SUDS3, BLOC1S2, BAG1, PINX1, DBF4, SAMD8, RIPK2, USF3, CYREN, SYAP1, CLIC4, RNPS1, ZNF805, IL3RA, AKAP8, KLF11, GNA15, CDK11A, U2AF1, SUCO, RAB21, ABT1, HSF1, TOR1AIP1, IDI1, H3-3B, ZBTB21, ISCA1, C4orf46, KDM6B, TOB1, HAPLN3, IRS2, YBX3, CWC25, SETD1A, RNF138, SPAG9, SRRM1, IRAK1, HIVEP3, CDK16, SPTY2D1, FAM209A, PHC2, TMEM88, JMJD6, VAMP2, COPS2, IKZF5, SIN3A, CNN3, SAP18, AGPAT4, ZNF292, FEM1C, PI4K2A, DRAM1, WDFY1, MTSS2, ETF1, SMURF1, RBSN, APPL2, NNMT, ARL8A, HDAC5, NFKBIE, EIF5A, CASZ1, DCTN4, AIF1, DNAJA2, USP36, CFL2, PDE4D, EIF1B, TMX4, DAZAP2, HINT1, WHAMM, LATS2, ILKAP, PER1, TBC1D15, ARL5B, PNPLA2, ZDHHC18, MYLIP, GRINA, ICA1L, GCH1, PRMT2IP, RARA, MAIP1, IRF2BP2, SEC14L1, PLEKHF2, ZFC3H1, MNT, RUNX1, CRY2, FABP5, MIEF1, LBR, ABCG1, USP3, PTS, NDE1, BIN3, PXN, RIPOR1, SPATA2, AHCTF1, OPA1, AHNAK, PRC1, NECTIN2, MAPK1IP1L, RNF10, RAP1GAP2, SMPD4, NR4A2, USP12, RNF139, HES4, LMBR1, SNRK, EMD, YKT6, PATL1, ARHGEF40, ZKSCAN8, TXLNG, DDX21, HMGXB4, GAL3ST4, NID2, ALKBH5, ZNF451, CGRRF1, RAB8B, PPP2R5A, AGO2, CCDC59, KCTD6, BHLHE40, ANKDD1A, TWF1, KLHL36, ZNF385A, DDIT3, OSGIN2, MAP2K3, ZCCHC2, WDR91, MKNK2, SMAD3, TGIF2-RAB5IF, EIF2AK3, FBXO3, N4BP3, MAPRE1, HLA-DQB1, DDX28, DNAJC7, AMD1, SNU13, HSPB1, RNF103, RHOH, CHPT1, RPS6KB1, GFPT1, TXNIP, MEGF9, PLEKHA2, KDM5C, COQ10B, PABPC1, ZNF644, KLHL28, RAD21, QKI, RELB, AZIN1, MXD1, ZNF331, IFFO2, MGAT4B, DNAJB6, CAMTA1, CFAP45, VEGFA, ATG13, TBL1X, EZH2, SKI, BTG3, NR1D2, PRNP, THRA, USP38, CNTF, JOSD1, KAT7, ING5, DDX19B, ZFAND2A, CCDC6, DACT1, OSER1, LSR, SIK1, ACAN, RELT, BAK1, CDK17, TSC22D2, INPP5K, ZNF350, PPP1CB, TTC7A, TAMALIN, BNIP2, TICAM1, SLC25A36, VAMP3, KBTBD2, PAIP2, SERTAD3, STRAP, SRSF10, NRAS, CLINT1, RLF, CLP1, ZFP36L2, DUSP8, SNRPA1, TNFRSF11A, ZNF394, PRR5-ARHGAP8, MRPS22, STX11, IL6ST, IRF8, BCL2L11, TTLL7, NFKB1, CRY1, PRDM1, IGF2BP2, SYTL3, SNX9, NOL4L, SAR1A, SAFB, PIK3CA, DYRK1A, METRNL, FBXO7, ARFGEF3, NFIL3, REL, BAZ2A, PRKCE, TRAF4, EWSR1, PHF10, KCNK7, PYGM, SBDS, UHRF2, SDE2, KLF3, SNIP1, ZC3H12A, ATG16L1, KANSL2, RBBP6, RIOK3, TMEM87A, SLC71A1, PCGF5, CCNT1, FNIP1, RASA3, DUSP5, SLC25A33, MILR1, PLXDC2, HJV, CLIC2, ZNF383, CDS2, GTF2B, GABPB1, CHD1, ATP6V0C, CCNE1, KIAA1958, NCBP2AS2, ACSL1, JADE1, ATF3, PRXL2C, RNF11, CYTH1, PHF12, NFE2L2, RAB2B, DBNDD2, MXI1, BCL7A, MAP3K2, KLHL15, SOS2, ATAD2, SACK1D, DHX8, WIPI2, PDE12, DUSP3, CAND1, CDV3, TSPYL2, FOXO3, BAG5, SNN, DEDD, PXK, ATXN1L, NIPSNAP2, MAPK8IP1, FAM133B, CEBPZ, SH3BP4, TP53BP2, C6orf136, RNMT, PLIN2, PPP1R16B, CEP95, PDXK, SH3D19, SGTB, RHOG, TBC1D23, HLA-B, CDADC1, PHF5A, RIN3, FCN1, FOSL2, WBP11, DNAJC2, VPS37B, DUSP4, ADAM9, ZNF687, LUZP1, PIK3R5, ADIPOR1, BUD31, STX5, MEF2D, P2RY8, MARCHF6, CENPU, KLF9, DEDD2, GATA3, SZRD1, SLC19A2, TUBB1, HEBP2, DUSP10, SENP2, SULF2, NUDT21, PPP2CA, SLCO3A1, BSDC1, RAD1, OSBP, BTG1, QRICH1, PABPC4, CEBPG, MED13L, ZNF711, CREBRF, NDUFAF5, TADA1, FBXO33, SENP5, ZBTB11, HDIP1, TRPS1, SERTAD2, FLNB, HBP1, MTRF1L, ARPC5L, POLR3E, XPO4, RALY, ZNF281, NR1H2, CCNL1, ZNF14, C18orf21, RNF114, C9orf78, SOX4, FTH1, ARHGAP8, NINJ1, SYDE2, MIER3, JAG1, ARID3B, CCNK, TSPAN18, EREG, ATG2A, YME1L1, UBAP1, PPTC7, PNPLA8, USP9X, NBL1, ZNF639, HIP1R, GMEB2

Column: JEM_20190490_TableS1.xlsx-Table_S1E-Venn_Yellow
Caption: Table S1 (Excel file)
Genes (9): JMY, B4GALT5, AMPD2, RORA, LONRF3, DUSP10, DHRS3, MAPKAPK2, IRF4

Column: JEM_20190490_TableS1.xlsx-Table_S1E-venn_green
Caption: Table S1 (Excel file)
Genes (72): FKBP11, FCRL4, BICDL1, KRT81, COL5A1, ENTPD1, SLAMF1, THEMIS, GRAMD2B, NELL2, ADCY3, SORCS1, P2RX7, JAML, ST8SIA1, CCNJL, IL26, MAN1C1, LDLRAD3, TNFSF14, ACP6, LY96, UNC5C, SLCO2A1, ELAPOR1, SGSM2, MAS1, CTSA, SLC22A5, RGS10, FYCO1, TMEM117, MUC2, CD84, SNTB1, HAVCR2, PHPT1, RAPGEF5, CXCR5, RGS16, SPATS2L, PITPNC1, IL22, DOLPP1, NCR2, CD300LF, PCDH9, ARSJ, NINJ2, CCR6, CXCR6, SIRPG, TMIGD2, ZFYVE9, VWA5A, SERP2, BICC1, ST7, GPR82, NEK10, TMEM200A, LMNB1, CD2, FKBP9, SERPINA1, ALOX5AP, CA12, NRP1, CPNE7, PHYKPL, NLRP3, KLRF2

Column: JEM_20190490_TableS1.xlsx-Table_S1E-venn_turq
Caption: Table S1 (Excel file)
Genes (667): MICOS10, IVD, NIPAL3, GPR18, GOLPH3L, LYAR, ACTL6A, PAM, ST20-MTHFS, PLEKHO2, CWC22, MTAP, MRPL57, TMEM168, GPR171, LCP2, SLC35B3, EMG1, NFE2L3, HOMEZ, NHERF1, ACADM, GTF2H5, PTPN6, SMC2, PCED1B, JPT2, MRPS31, CORO1B, SEPTIN1, GPR55, COA6, ZNF81, BDH1, CISD1, RINL, GLT8D1, SLC46A3, WDR5B, LAIR1, VBP1, TCEANC2, MRPS18C, TNFSF12, DCAF17, TSPAN14, BOLA3, ERI1, TGDS, IFI16, STAM2, SLA, GART, MRPL3, TTC1, TGM2, PCMTD1, ZNF208, SNAPC3, ZNF680, ZMYND11, RAD54B, VPS72, EIF2S1, RALB, MAT2B, MDFIC, PRKAG1, WASHC3, CDC42EP3, RFC4, ALDH5A1, BICD1, SLAMF1, SLC67A2, ZBED8L, HSBP1, TCEAL8, MCM3, MSH2, CYB5B, IKZF2, TEX30, SUPT20H, PRDX3, METTL23, TMSB4Y, RUVBL1, CD2, CDKL1, SKA2, SPDL1, POC5, SIRAL1, ARL14EP, SNRPD3, STAT1, GIMAP6, ZNF701, TMEM218, PPCS, SLIRP, PDE3B, SAMD9L, FBXO9, KLHL6, ACKR3, PTPRCAP, METTL6, UBL5, GIMAP7, SH2D3C, ZNF100, NT5C3A, TBCA, GCSH, GSTO1, XPO1, ARV1, PNP, SDHAF2, GIMAP2, CHTF8, RMDN2, GOPC, CFAP298, ZNF585B, RPS27L, TSPAN5, SNRPG, PCNX4, PIGM, ZNRF1, ITPKB, RMI1, SKAP2, INPP5B, PGM3, COMMD3-BMI1, RORC, PREPL, HIKESHI, POLR2F, CLIC5, GTF2H2, SCYL3, TRMT13, CARD8, ZDHHC13, TBCCD1, BCKDHB, PRPSAP1, PKIA, GPATCH4, ZNF354A, TUBA4A, POLH, DNTTIP1, UFSP2, ZNF354B, MTRES1, LPAR6, YEATS2, AHSA1, ICOS, ZNF322, SPRR2A, MGME1, LARS1, MANEA, RGS14, OSTF1, RGS9, NUDT22, RSPRY1, ZNF490, SDHC, ACP2, ZNF705A, ANKRD26, GRAP, DPY19L4, OAZ1, LMBRD2, OBI1, MSRB2, ZNF287, TMEM260, ARHGAP9, FPGT-TNNI3K, CYP4F22, FBXO4, SLC25A20, FPGT, SON, MRPL18, CMAS, ING4, CCT7, N4BP2L2, EEF1E1, SPRED2, TMEM60, ARPC1B, CPSF2, ME2, STAU2, METTL2B, ST8SIA4, MKKS, TTC9C, LRRC8D, MTHFSD, PPP2CB, USP18, DPY30, ZNF85, POLR1C, ARSK, DENND2D, NABP1, MRPS28, RESF1, GALK2, SLC35A1, KLRF2, LINGO4, COX15, PSMB9, VAMP8, IQGAP1, TNFSF10, PLSCR1, EIF2B3, LACTB2, GNAI1, TOR1A, CALHM2, EXOC5, RDH11, FDX2, THAP5, DDX23, POLR1H, DCLRE1A, C10orf88, HMG20A, AGFG2, GDPGP1, S100A11, PTRH2, ZNF470, CCR6, COQ5, OAS1, ANAPC13, PAAF1, LCLAT1, RBX1, ZNF562, ERMAP, ENPP1, CCDC90B, ETFA, MGAT4A, GGPS1, TRIP11, SIGLEC7, YIF1A, RNASEH2A, CEP78, CRTAM, HSPA8, PPP1R8, CYBC1, ATXN10, CHI3L2, COX7A2L, DMAC1, PIGC, CYP2R1, UTP6, TEX2, YIPF4, MYL12B, DYNLT2B, ZC3H12C, LSM6, RAD51C, COA4, VAPB, MRPL24, ELP3, DYNC1I2, RAPGEF6, IL36A, RB1, ZNF143, KIAA0040, DDX60L, MRPL46, MGST2, MTO1, PNPLA4, UBE2V2, C11orf68, ICAM2, TNFSF4, ASB1, MSANTD4, SLFN5, C12orf57, ATF1, RIC8B, MRPS14, NPR2, IL23R, ORMDL2, CHURC1, MRPL17, NUDT6, TPCN1, SLC35A5, DECR1, ADAM19, DDX60, SLC25A17, BLOC1S5, SRGAP2C, AARS1, PDE7B, GBP4, NNT, RIMOC1, NPAT, NDUFAF1, DBT, ITK, MDP1, FMNL3, TAF12, SERP2, DEMA1, POLK, PSMD14, C21orf91, MRPL14, L3HYPDH, KLRC2, EBNA1BP2, CHMP5, ZKSCAN1, BATF, GEMIN6, VPS45, OGFOD1, THYN1, IMPG2, ARL1, SRFBP1, PARP9, AIFM1, ZNF146, IPCEF1, MRFAP1L1, PDCD5, SRGAP2B, PARK7, LAX1, REEP3, CHCHD7, ATP5MF, BET1, YAE1, FKTN, CDC26, ZC3H8, SNAPIN, EDC3, RAB10, BPNT1, RAD50, GPD2, EIF2S2, SRGAP2, AP2A2, TRAF3IP3, LMAN2L, ARFIP1, KATNBL1, AK2, S100PBP, ZCCHC9, RAB4B, SNUPN, SLC30A6, MTERF3, OSTC, ATPSCKMT, MTNAP1, TESPA1, GIMAP1-GIMAP5, CLN5, IFNAR2, UQCR10, INTS6L, PIN4, AASDHPPT, ECHS1, RASA1, AAAS, KRABD5, RPL39L, CCDC25, IL16, ZNF75D, SPRYD7, STAMBP, TFCP2, QNG1, RER1, RAB27B, KLRC1, MCTS1, ZNG1B, ALG1, PLPP1, RSBN1L, NHLRC2, BIRC3, MRPL51, TIMM8B, LXN, POLR2G, MVP, DYNLL1, ALKBH3, CIDEB, PCID2, GIMAP8, METTL5, P3H1, NDUFA8, PUS3, CASS4, CCDC71, IRF2, ALKBH1, SMURF2, PSMD10, ANAPC16, NOC3L, ALG8, BANF1, CD84, GLCCI1, RNASEL, ZNG1A, SLC60A2, TMEM167A, DHRS7, SMIM11, PRDX5, JPT1, PRDX1, TMA16, RRM2B, GFUS, RAB11A, DCAF12, NDUFB3, ZNF28, KNOP1, TMSB4X, LCN2, PREB, RITA1, TPRKB, MYCBP, SCML4, ZNF675, HSPH1, ORC2, TFB1M, COMMD8, PSMB10, ARPC5, MRPL48, TMEM64, NUDCD1, GTF2H2C_2, CLNS1A, UBASH3A, EPHX2, RPF2, PRKAR1A, ZNF737, SPRR3, TP53, UBLCP1, INIP, OAS2, FASTKD1, HINFP, PPP1R10, TNFAIP8, LPXN, VTA1, CDK4, RPA2, DUSP6, ZNF226, HPS3, CCM2, SDHAF3, PYGO2, TTC8, DCP1B, ERLIN1, COPB2, ZNF862, USO1, COG4, GNPNAT1, CZIB, TRAF5, RNF8, STN1, TRMT112, TXNRD2, MTHFS, C5orf15, PCTP, DNAJC19, MANF, MIX23, NUP43, HSD17B7, CD200R1, DNAJC28, TMBIM4, IGIP, FSAF1, SPRR2D, MED8, MRPS33, BBS10, ACBD4, HEMK2, STYX, MX2, TTC39C, ISG15, CD58, ESD, UCHL5, ZNF181, UGDH, TNFSF13B, GOLGA5, MARCHF7, STX6, PDIA4, LAIR2, BST2, VWA5A, MITD1, NDUFB1, AHCYL1, KRT13, FRA10AC1, POLR3A, LINS1, GOT1, TBC1D20, ATP5PF, TXNDC17, SLAMF6, CNIH4, TBL1XR1, NEDD4, POLR2H, FZD6, KBTBD7, GIN1, ACAD10, COA3, TRMT10B, ORC5, UQCC6, SMARCAD1, SH2D1B, IWS1, TMCO1, EFCAB11, TCAIM, EGR1, PLAAT4, SLC25A40, DCAF10, TSPAN31, INTS14, CCT3, PCYOX1, ZNF585A, C3AR1, CCT5, CSTF1, ORC3, CISD2, RTN4IP1, NFYC, MPHOSPH9, DIMT1, CHCHD1, TARS3, LY96, COA5, HPF1, RAB37, HAUS1, TMEM69, PSMA5, RIGI, TMEM68, ZNF17, RMND1, SMIM8, GLRX, TRIM27, ZNG1E, RXYLT1, ATF7IP, ATM, GBP1, ENTPD1, GTF2A2, DCAF7, CARD16, PDAP1, GIMAP4, TRIM5, ZNF626, METTL13, RFXAP, CD300LF, CETN3, TMEM200A, GOT2, RPA3, ZNF681, CORO1A, UTP11, C14orf119, PYCR2, ATP6V0E1, SETDB2, STK17A, MOSPD2, BRD8, ALOX5AP, DOK1, CEP162, CDC23, ZNF57, DTX1, SF3B3

Column: JEM_20190490_TableS1.xlsx-Table_S1E-venn_blue
Caption: Table S1 (Excel file)
Genes (5): MEF2C, IL2RA, P2RY14, CISH, FUT7

Column: JEM_20190490_TableS1.xlsx-Table_S1E-venn_Pink
Caption: Table S1 (Excel file)
Genes (42): TNFRSF11A, RIPOR2, VSIG1, ERG, RUNX1, RAP1GAP2, ECE1, ZEB2, CD28, EFHC2, ATP8B2, PRF1, TC2N, S1PR1, RASGRP2, CD300A, EPHA4, INPP4B, RASA3, CD55, TNFRSF10A, SAMD3, SUSD1, CLIC4, OR2Z1, NKG7, AUTS2, TSPAN18, MLC1, CDC25B, FLNB, ANTXR2, SLC38A1, CR1, LGALS1, KLF3, GDPD5, USP46, GAS7, EMP3, C12orf75, HVCN1

Column: JEM_20190490_TableS1.xlsx-Table_S1F-eset_filter_featureData_data_SYMBOL
Caption: Table S1 (Excel file)
Genes (824): ZNF75D, GNA15, C14orf119, RASGRP2, CCNJL, RPS6KB1, OSBP, FSAF1, SLC71A1, DUSP8, JAML, CCNL1, RNF8, MXD1, CHTF8, MLC1, C11orf68, CHMP5, BBS10, TMEM200A, DOLPP1, HDAC2, MAP3K2, THEMIS, EFHC2, SMIM11, IL16, CNTF, RHOH, BANF1, C12orf75, CCNE1, PSMB10, CD300LF, ENTPD1, KLHL6, ETFA, P2RX7, CSTF1, DCAF12, RNMT, INTS14, TSPAN18, HDIP1, SLC46A3, HAVCR2, ARFIP1, GOLPH3L, NPAT, PXK, IQGAP1, ICA1L, ZNF17, DDX19B, ITK, ARSJ, KLHL15, LONRF1, HIKESHI, KRT13, SLAMF6, ECE1, PPM1A, PI4K2A, ATP6V0C, RUVBL1, DDIT3, TCAIM, NKG7, UBLCP1, NFKBIE, TMEM218, CR1, BICDL1, CFAP298, PCTP, MRPS33, IRF2, HINFP, IRAK1, SORCS1, OR2Z1, PKIA, NLRP3, DUSP4, UBE2E1, ORMDL2, CLIC5, LAIR2, TUBB1, MTO1, SERTAD2, ZNF85, MRPL46, FLNB, ERMAP, ETF1, VPS45, GIN1, CLIC4, BCKDHB, OSGIN2, SCML4, PPP2R5A, WDR48, GNPNAT1, LPXN, WHAMM, AHCTF1, TRMT10B, GIMAP4, SNAPIN, CYP4F22, MYLIP, TMEM64, PER1, LMAN2L, CDC26, ZNF639, CYP2R1, CEP78, BUD31, GIMAP8, MRPL48, PRDX3, BRD8, RIPOR2, USF3, OSTC, RASA3, EIF2AK3, PABPC4, PDE7B, RAD21, MSH2, LPAR6, PITPNC1, OAS1, DDX60, RESF1, RAPGEF5, IL23R, SRGAP2C, SUSD1, KLRC2, NR1D2, TARS3, MRPS18C, CDK16, TNFSF10, KCTD6, EFCAB11, GPR82, SAMD3, SIRPG, GAS7, TNFRSF10A, SLC35A1, EIF1B, CAND1, UQCC6, CCR6, RBM38, AMD1, TNFSF14, PPP2CA, SLC35B3, FYCO1, RPA2, UCHL5, TNFRSF11A, HPF1, ZNF14, SPRR3, CYTH1, ZNF470, IWS1, LONRF3, LMBRD2, MAS1, EIF2B3, MSRB2, S100A11, POC5, ACSL1, MEX3C, INIP, TMEM167A, YBX3, CTSA, PTPN6, DCP1B, TMEM69, ATP8B2, LACTB2, UBASH3A, KBTBD2, ZBTB21, MDP1, SLC25A40, SMURF2, ATG16L1, MEGF9, RAB37, DCAF10, SOS2, TMA16, RNF103, BCL3, NDUFAF5, CD28, ZC3H8, GRAMD2B, RORA, CDC23, MGAT4B, KLF11, GIMAP2, WIPI2, TRIP11, GART, SULF2, ASB1, ATG2A, IDI1, TBC1D15, ING5, SERPINA1, RGS10, CRY2, ISG15, PDE4D, TBCCD1, RXYLT1, FZD6, VEGFA, MIER3, PGM3, PABPC1, SLCO2A1, ACKR3, SYTL3, ARFGEF3, MUC2, UGDH, BHLHE40, RPA3, C3AR1, CPNE7, TMEM260, ABCG1, ADAM19, TCEAL8, DDX23, ZNF680, TGDS, YES1, COL5A1, KIAA0040, ERG, PHPT1, MIX23, ZNF862, RAB10, SPTY2D1, RUNX1, RMND1, POLH, DTX1, MOSPD2, METTL5, RFXAP, LMBR1, DYNC1I2, ADCY3, EEF1E1, METRNL, DECR1, ZNRF1, SLA, UBE2V2, ZNF146, KLRF2, UTP6, TXLNG, OSTF1, COX15, SLC22A5, SCYL3, SETDB2, CD200R1, CYB5B, CHD1, NHERF1, CDV3, LRRC8D, SPRED2, RASA1, EGR1, LGALS1, MTHFS, CASZ1, AIF1, COMMD3-BMI1, CISD2, CISD1, METTL6, USF1, PCDH9, NFYC, UFSP2, GTF2H2C_2, SNIP1, CRTAM, HSPH1, TOR1A, DHRS3, ZNF701, SERP2, DPY19L4, RAD1, TSSK3, ADIPOR1, PIK3CA, NFKB1, EZH2, SMARCD1, NOC3L, PCYOX1, LDLRAD3, PDE12, OAS2, TRMT13, ORC5, PRR5-ARHGAP8, ALOX5AP, ZNF100, PPP1R8, TXNIP, ERO1B, CXCR5, CCM2, SENP5, ARL5B, HLA-DQB1, DCAF17, DNAJC28, SIK1, RGS16, GRINA, LINGO4, PSMB9, GNAI1, MRPL18, USP12, LCLAT1, TBC1D20, MTAP, GIMAP7, FKBP9, MT2A, SGSM2, TUBA4A, TBL1XR1, FMNL3, GOT1, VSIG1, DYNLL1, ZNF711, HSD17B7, PIGM, LAIR1, CEBPG, SUDS3, PSMD10, KLHL28, ACAD10, GTF2B, IL3RA, USP18, FBXO3, ORC3, VPS37B, TP53BP2, EIF2S1, BPNT1, HOMEZ, CISH, IRF2BP2, SPATS2L, PUS3, KLF3, PPP2CB, MARCHF7, ZFAND2A, FASTKD1, HMG20A, ADAM9, IL36A, EREG, THRA, RLF, ICOS, FAM168B, KLRC1, HIVEP3, KRT81, RRM2B, RIMOC1, ZNF181, STAT1, GSTO1, ISCA1, KAT7, TXNRD2, NUDT21, P2RY8, TMEM60, P2RY14, INPP5K, PHYKPL, CA12, SGTB, BAK1, SPATA2, MARCHF2, TBC1D23, PREPL, SKI, MEF2C, KLF10, HEMK2, AZIN1, ZNF800, MANEA, NUDCD1, TRPS1, DNAJC2, ELP3, CDC25B, MRPS14, GOPC, GMEB2, SYAP1, TMEM117, ZNF322, VWA5A, SRGAP2, UNC5C, CD2, RAD50, ZNF681, DBF4, ZDHHC13, BLOC1S2, MGAT4A, BTG1, PRPSAP1, SNAPC3, TNFSF4, IL26, PRDM1, MRPS31, PLXDC2, LAX1, AHCYL1, RPF2, SLFN5, NFE2L3, RMI1, PCNX4, NFIL3, TAMALIN, CDK4, VPS72, HEBP2, DBT, HAUS1, SNRPA1, COA3, STX5, OSER1, STX11, IL6ST, GGPS1, IVD, TBL1X, KATNBL1, SOX4, PAM, ST8SIA1, EDC3, CCDC59, PDE3B, SH2D3C, CETN3, ZNF57, SMAD3, LXN, CRY1, PLPP1, PLEKHF2, SIRAL1, DUSP5, TSPAN14, MTRES1, RCVRN, C10orf88, ATAD2, GTF2H2, MARCHF1, FOSL2, CHCHD7, TOB1, SNRPD3, BTG3, TMBIM4, TRAF4, GRAP, NR1H2, REEP3, LYAR, OGFOD1, SRGAP2B, LMNB1, COQ5, MAN1C1, CWC22, FCRL4, ERI1, SRFBP1, KRABD5, GPR55, SPDL1, SKA2, COPB2, ZNF737, ZNF354B, RGS9, CD84, NPR2, JMY, SACK1D, SNTB1, ZNF585A, NEK10, PSMA5, EMG1, CRTC2, BET1, DEMA1, MTERF3, NECTIN2, CASS4, SLC38A1, DNAJC19, SMC2, PARP9, GBP4, GPR18, DDX21, RIPK2, PRC1, SLAMF1, SDHAF3, GTF2H5, ALG8, ELP2, ACADM, RBBP8, DNAJB6, MRPL51, MX2, EMP3, PPP1R10, MITD1, LSM6, USO1, CALHM2, IRS2, MAT2B, COMMD8, CARD8, MEF2D, C4orf46, DDX28, RPL39L, ZC3H12A, BSDC1, NINJ1, TCEANC2, RIN3, LINS1, UQCR10, AGFG2, KLF9, ERLIN1, SEC14L1, MRPS28, TIMM8B, IGF2BP2, NINJ2, ASB14, SH2D1B, ELAPOR1, JAG1, ATF3, STN1, TNFAIP8, PNPLA2, MGME1, CMAS, PXN, PCGF5, MRFAP1L1, BCAS2, NRP1, TFCP2, AGO2, PNP, MKKS, HSBP1, NNMT, VBP1, ACP6, AUTS2, GLT8D1, NELL2, LY96, ARL1, PHF10, CYREN, POLR1C, CFL2, AFF4, PHF12, ST20-MTHFS, EPHX2, CFAP45, ACTL6A, L3HYPDH, TC2N, GEMIN6, ZNRD2, DMAC1, ZNF281, CCT7, RAB27B, IL2RA, ATF1, NT5C3A, PCED1B, SPRR2A, MYCBP, IKZF2, RNASEL, ING4, MAIP1, JPT2, CCNK, ZFYVE9, RAD54B, GOT2, AHSA1, CPSF2, NUP43, PELI2, SKAP2, MANF, IRF8, PLIN2, IKZF5, MAP1LC3B, BIRC3, HDAC5, ENPP1, CXCR6, DUSP6, PYGM, EBNA1BP2, AARS1, AMPD2, GATA3, ARHGAP8, AHNAK, COPS2, DPY30, ZFP36L2, OBI1, NCR2, BIN3, QNG1, CDKL1, PLSCR1, KLF5, MGST2, RNF114, ANKRD26, TNFSF13B, CLP1, CNN3, ZNF331, S1PR1, NR4A2, BCL7A, RDH11, GIMAP6, HSPB1, SLC25A20, ZNF81, SNX9, FCER1A, LATS2, FPGT, BST2, BICC1, RAP1GAP2, THAP5, SMIM8, CREBRF, THYN1, STX6, METTL23, DENND2D, TSPAN5, ZNF28, ZBTB11, RORC, XPO4, MRPL14, GBP1, RAD51C, EPHA4, NR1D1, CCDC71, USP38, ZNF394, IFI16, GALK2, CGRRF1, SIGLEC7, JOSD1, SPRR2D, ARRDC2, ATPSCKMT, SYDE2, PINX1, TXNDC11, ZCCHC9, FEM1C, NDUFB3, INPP4B, ARSK, GCSH, RNASEH2A, VAMP3, CCNT1, IL22, TTC1, LARS1, ZNF644, ARID3B, TMEM68, CD55, SLC67A2, TXNDC17, TIMM17A, ZBTB10, ATP6V0E1, IRF4, RAB1A, TGM2, ILKAP, SDE2, RAPGEF6, DCAF7, INPP5B, ARV1, MSANTD4, PPP1CB, PRDX1, PCID2, MRPL24, CCT3, NR2C1, PATL1, MTNAP1, GPR171, SDHAF2, HVCN1, XAB2, USP36, SLC35A5, LCN2, ZNF226, CHI3L2, IPCEF1, MAPK1IP1L, CORO1B, ATG13, ST7, COA6, BATF, TRIM5, CENPU, NABP1, CYBC1, POLK, SH3D19, ZNF805, PHF1, ALG1, AKAP8, ANTXR2, TTLL7, LRRC59, GDPD5, RIGI, MCM3, TEX30, GIMAP1-GIMAP5, SON, CD300A, KLHL36
